Source: Rummagene, which extracts columns of genes from supplementary tables. Genes are given as human symbols even where the study used another organism, and not in the table's order.

Genes (776): A1CF, ABCB1, ABCC1, ABCG2, ABRAXAS1, ABRAXAS2, ACTB, ACTL6A, ACTL6B, ACTR3B, ACTR5, ACTR6, ACTR8, ADNP, AEBP2, AICDA, AIRE, ALKBH1, ANP32A, ANP32B, ANP32E, APBB1, APEX1, APOBEC1, APOBEC2, APOBEC3A, APOBEC3B, APOBEC3C, APOBEC3D, APOBEC3F, APOBEC3G, APOBEC3H, AR, ARID1A, ARID1B, ARID2, ARID4A, ARID4B, ARRB1, ASF1A, ASF1B, ASH1L, ASH2L, ASXL1, ASXL2, ASXL3, ATAD2, ATAD2B, ATF2, ATF7IP, ATM, ATN1, ATR, ATRX, ATXN7, ATXN7L3, AURKA, AURKB, AURKC, BABAM1, BABAM2, BACC1, BAHD1, BANP, BAP1, BARD1, BAZ1A, BAZ1B, BAZ2A, BAZ2B, BCOR, BCORL1, BID, BMAL1, BMI1, BPTF, BRCA1, BRCA2, BRCC3, BRD1, BRD2, BRD3, BRD4, BRD7, BRD8, BRD9, BRDT, BRMS1, BRMS1L, BRPF1, BRPF3, BRWD1, BRWD3, BUB1, BUD31, CARM1, CASP8, CBX1, CBX2, CBX3, CBX4, CBX5, CBX6, CBX7, CBX8, CCT2, CDC16, CDC6, CDC73, CDK1, CDK17, CDK2, CDK3, CDK5, CDK7, CDK9, CDY1, CDY1B, CDY2A, CDY2B, CDYL, CDYL2, CECR2, CENPC, CHAF1A, CHAF1B, CHD1, CHD1L, CHD2, CHD3, CHD4, CHD5, CHD6, CHD7, CHD8, CHD9, CHEK1, CHRAC1, CHTOP, CHUK, CIT, CLNS1A, CLOCK, CRB2, CREBBP, CSNK2A1, CTBP1, CTBP2, CTCF, CTCFL, CTR9, CUL1, CUL2, CUL3, CUL4A, CUL4B, CUL5, CXXC1, DAPK3, DAXX, DBR1, DDB1, DDB2, DDX21, DDX50, DEK, DKK1, DMAP1, DNAJC1, DNAJC2, DND1, DNMT1, DNMT3A, DNMT3B, DNMT3L, DNTTIP2, DOT1L, DPF1, DPF2, DPF3, DPPA3, DPY30, DR1, DTX3L, DZIP3, E2F6, EED, EHMT1, EHMT2, EID1, EID2, EID2B, EIF2S1, EIF4A3, ELP1, ELP2, ELP3, ELP4, ELP5, ELP6, EMSY, ENY2, EP300, EP400, EPC1, EPC2, ERBB4, ERCC6, ESR1, EXOSC1, EXOSC2, EXOSC3, EXOSC4, EXOSC5, EXOSC6, EXOSC7, EXOSC8, EXOSC9, EYA1, EYA2, EYA3, EYA4, EZH1, EZH2, FBL, FBRS, FBRSL1, FOXA1, FOXC2, FOXO1, FOXP1, FOXP2, FOXP3, FOXP4, GADD45A, GADD45B, GADD45G, GATAD1, GATAD2A, GATAD2B, GFI1, GFI1B, GLYR1, GSE1, GTF2I, GTF3C4, HASPIN, HAT1, HCFC1, HCFC2, HDAC1, HDAC10, HDAC11, HDAC2, HDAC3, HDAC4, HDAC5, HDAC6, HDAC7, HDAC8, HDAC9, HDGF, HELLS, HIF1AN, HINFP, HIRA, HIRIP3, HJURP, HLCS, HLTF, HMG20A, HMG20B, HMGB1, HMGN1, HMGN2, HMGN3, HMGN4, HMGN5, HP1BP3, HR, HRK, HSPA1A, HSPA1B, HSPA5, HUWE1, IARS1, IKZF1, IKZF3, IMP3, ING1, ING2, ING3, ING4, ING5, INO80, INO80B, INO80C, INO80D, INO80E, JADE1, JADE2, JADE3, JAK2, JARID2, JDP2, JMJD1C, JMJD6, KANSL1, KANSL2, KANSL3, KAT2A, KAT2B, KAT5, KAT6A, KAT6B, KAT7, KAT8, KDM1A, KDM1B, KDM2A, KDM2B, KDM3A, KDM3B, KDM4A, KDM4B, KDM4C, KDM4D, KDM4E, KDM5A, KDM5B, KDM5C, KDM5D, KDM6A, KDM6B, KDM7A, KDM8, KEAP1, KMT2A, KMT2B, KMT2C, KMT2D, KMT2E, KMT5A, KMT5B, KMT5C, KPNB1, L3MBTL1, L3MBTL2, L3MBTL3, L3MBTL4, LAS1L, LBR, LEO1, LRP1, LRWD1, MAP3K7, MAPKAPK3, MASTL, MAX, MAZ, MBD1, MBD2, MBD3, MBD4, MBD5, MBD6, MBIP, MBTD1, MCRS1, MDC1, MEAF6, MECP2, MEN1, MGA, MGMT, MLLT1, MLLT10, MLLT6, MORF4L1, MORF4L2, MOV10, MPHOSPH8, MRGBP, MSH6, MSL1, MSL2, MSL3, MST1, MTA1, MTA2, MTA3, MTF2, MYBBP1A, MYC, MYO1C, MYSM1, NAA60, NAP1L1, NAP1L2, NAP1L4, NASP, NAT10, NBN, NCOA1, NCOA2, NCOA3, NCOA6, NCOR1, NCOR2, NEK6, NEK9, NELFB, NFRKB, NFYB, NFYC, NIPBL, NOC2L, NPAS2, NPM1, NPM2, NR3C1, NSD1, NSD2, NSD3, NSL1, NUCLEOLIN, OGA, OGT, PADI1, PADI2, PADI3, PADI4, PAF1, PAGR1, PAK2, PARG, PARP1, PARP2, PARP3, PAXIP1, PBK, PBRM1, PCGF1, PCGF2, PCGF3, PCGF5, PCGF6, PCNA, PDP1, PELP1, PGR, PHC1, PHC2, PHC3, PHF1, PHF10, PHF12, PHF13, PHF14, PHF19, PHF2, PHF20, PHF20L1, PHF21A, PHF8, PHIP, PIWIL4, PKM, PKN1, POGZ, POLE3, POLR2C, POLR2D, PPARGC1A, PPM1G, PPP2CA, PPP4C, PPP4R2, PPP4R3A, PPP4R3B, PRDM1, PRDM11, PRDM12, PRDM13, PRDM14, PRDM16, PRDM2, PRDM4, PRDM5, PRDM6, PRDM7, PRDM8, PRDM9, PRKAA1, PRKAA2, PRKAB1, PRKAB2, PRKAG1, PRKAG2, PRKAG3, PRKCA, PRKCB, PRKCD, PRKDC, PRMT1, PRMT2, PRMT5, PRMT6, PRMT7, PRMT8, PRMT9, PRPF19, PRPF31, PRR14, PRRX1, PSIP1, RAD51, RAD54B, RAD54L, RAD54L2, RAG1, RAG2, RAI1, RAN, RARA, RB1, RBBP4, RBBP5, RBBP7, RBX1, RCC1, RCOR1, RCOR3, REST, RING1, RIOX1, RIOX2, RLIM, RMI1, RNF168, RNF2, RNF20, RNF40, RNF8, RPL11, RPL12, RPL18, RPL32, RPL36, RPL38, RPL7, RPL8, RPL9, RPLP0, RPS11, RPS13, RPS15A, RPS18, RPS6KA3, RPS6KA4, RPS6KA5, RRP8, RSF1, RUVBL1, RUVBL2, RYBP, SAFB, SAP130, SAP18, SAP25, SAP30, SAP30L, SATB1, SATB2, SCMH1, SCML2, SCML4, SENP1, SENP3, SET, SETD1A, SETD1B, SETD2, SETD3, SETD5, SETD6, SETD7, SETDB1, SETDB2, SETMAR, SF3B1, SF3B3, SFMBT1, SFMBT2, SFPQ, SFRP1, SGF29, SHOX2, SHPRH, SIN3A, SIN3B, SIRT1, SIRT2, SIRT6, SIRT7, SKP1, SLF1, SMARCA1, SMARCA2, SMARCA4, SMARCA5, SMARCAD1, SMARCAL1, SMARCB1, SMARCC1, SMARCC2, SMARCD1, SMARCD2, SMARCD3, SMARCE1, SMYD1, SMYD2, SMYD3, SMYD4, SNAI1, SNAI2, SNRPF, SP1, SP100, SP140, SPEN, SPOP, SRCAP, SRSF1, SRSF3, SS18L1, SS18L2, SSRP1, STK4, SUDS3, SUPT16H, SUPT3H, SUPT6H, SUPT7L, SUV39H1, SUV39H2, SUZ12, SYNCRIP, TADA1, TADA2A, TADA2B, TADA3, TAF1, TAF10, TAF12, TAF1L, TAF2, TAF3, TAF4, TAF5, TAF5L, TAF6, TAF6L, TAF7, TAF8, TAF9, TAF9B, TBL1XR1, TDG, TDRD3, TDRD7, TDRKH, TET1, TET2, TET3, TEX10, TFDP1, TFPT, TLE1, TLE2, TLE4, TLK1, TLK2, TNP1, TNP2, TONSL, TOP2A, TOP2B, TP53, TP53BP1, TRIM16, TRIM24, TRIM27, TRIM28, TRIM33, TRMT112, TRRAP, TSSK6, TTK, TWIST1, TWIST2, TXNL4A, TYW5, UBE2A, UBE2B, UBE2D1, UBE2D3, UBE2E1, UBE2H, UBE2N, UBE2T, UBL5, UBN1, UBR2, UBR5, UBR7, UCHL5, UHRF1, UHRF2, UIMC1, USP11, USP12, USP15, USP16, USP17L2, USP21, USP22, USP3, USP36, USP44, USP46, USP49, USP7, UTY, VCP, VDR, VPS72, VRK1, WAC, WDR5, WDR77, WDR82, WNT3A, WNT5A, WSB2, YAF2, YEATS2, YEATS4, YWHAB, YWHAE, YWHAZ, YY1, ZBTB16, ZBTB33, ZBTB38, ZBTB7C, ZCWPW1, ZEB1, ZEB2, ZFP57, ZGPAT, ZHX1, ZMYM2, ZMYM3, ZMYND11, ZMYND8, ZNF217, ZNF516, ZNF532, ZNF541, ZNF592, ZNF687, ZNF711, ZNHIT1, ZRANB3, ZZZ3
Column: 41375_2025_2719_MOESM2_ESM.xlsx-Table_S1-Supplementary_Table_1

Genes (1258): ABCC4, ABCD3, ABHD17B, ABHD2, ABHD5, ABI1, ABI2, ACKR1, ACOT11, ACRBP, ACSL3, ACTR2, ACTR3, ADAM10, ADAR, ADARB1, ADCY7, AEBP2, AGO2, AGPAT5, AGPS, AHCYL1, AHDC1, AK2, AK3, AK4, AKAP1, AKAP13, ALS2, AMD1, ANGPT1, ANKRD11, ANKRD17, ANKRD27, ANKRD28, ANO10, ANO6, ANP32A, ANP32B, APBA2, APBB1IP, APLP2, APOLD1, ARF1, ARF4, ARFGEF1, ARHGAP11A, ARHGAP15, ARHGAP18, ARHGAP21, ARHGAP22, ARHGAP25, ARHGDIB, ARHGEF12, ARHGEF2, ARID1A, ARID2, ARL15, ARL6IP5, ARL8B, ARPC2, ARPP19, ARRB1, ART4, ASAH1, ASH2L, ASPH, ASXL1, ASXL2, ATAD2, ATF2, ATF6, ATG5, ATP11B, ATP1B3, ATP2C1, ATP5F1A, ATP5F1B, ATP5F1C, ATP5IF1, ATP5MC3, ATP5MG, ATP5PF, ATP5PO, ATP6V0A2, ATP7B, ATP8A1, ATP8B4, AZIN1, B2M, B3GNT2, B3GNT7, BACH1, BAG2, BAHD1, BCAT1, BCL2L1, BCL2L11, BCLAF1, BCR, BICD2, BID, BIN2, BIRC6, BKGD, BLM, BMI1, BPIFB3, BRD10, BRD4, BTBD1, BTF3L4, BTG2, BZW2, C12orf57, C1GALT1, C1orf116, C1orf56, C20orf203, C21orf58, C2CD2L, C2orf66, C6orf89, CA1, CACYBP, CAMTA1, CAND1, CAP1, CAPRIN1, CAPZA1, CAPZB, CARD8, CASS4, CAVIN1, CAVIN2, CBFA2T3, CBX3, CBX5, CCDC171, CCDC47, CCDC88A, CCDC9B, CCPG1, CCRL2, CCT8, CD164, CD200R1, CD226, CD244, CD33, CD3E, CD46, CD47, CD69, CD82, CD84, CDC123, CDC14A, CDC37L1, CDC42EP3, CDC42SE1, CDC50A, CDK13, CDK19, CDK4, CDK6, CDKN2AIP, CDKN2C, CDKN2D, CDV3, CEBPZ, CELF2, CEMIP2, CEP170, CEP350, CEP57, CEP85L, CEPT1, CERS2, CERS6, CFLAR, CGAS, CHAC2, CHD1L, CHD2, CHD7, CHEK1, CHKA, CHPT1, CHSY1, CISD2, CISH, CKAP2L, CKAP5, CLASP2, CLCN3, CLECL1, CLIC4, CLK1, CLTC, CMBL, CMSS1, CMTM6, CNBP, CNOT10, CNR2, CNTLN, COL18A1, COMMD7, COP1, COPS2, COPS5, CORO1C, COTL1, CPNE1, CR1L, CREB3L2, CRKL, CRLS1, CRTC2, CRYZL1, CSDE1, CSK, CSNK1A1, CSNK2A1, CTDSP1, CTDSPL, CTNNBL1, CTSC, CTSW, CUL1, CUL3, CXXC5, CYB5R4, CYBRD1, DAP3, DCAF13, DCAF16, DCAF6, DCPS, DCTN1, DCTN6, DDX39A, DENND3, DENND4C, DERL1, DESI2, DGUOK, DHX15, DHX9, DIAPH1, DIP2A, DIP2B, DLC1, DNAJB1, DNAJB6, DNAJC1, DNAJC14, DNAJC3, DNAJC6, DNM1L, DNM2, DNMT1, DNMT3B, DNTTIP2, DOCK7, DOK1, DR1, DSTYK, DUSP10, DUSP6, DYNC1LI1, DYNLT5, E2F1, E2F5, ECE1, EDEM1, EED, EEF1A1, EI24, EIF2A, EIF2S2, EIF3E, EIF3H, EIF4B, EIF4EBP1, EIF5B, ELF1, ELOC, ELOVL1, ELOVL5, EMP3, ENO1, ENO2, ENSA, ENY2, EPS15, ERC1, ERG, ERMAP, ERMP1, ERN1, ERP44, ETF1, ETFA, ETS1, ETS2, ETV6, EVL, EXT1, EYA3, EZH2, F2R, F2RL2, FADS2, FAF1, FAH, FAM162A, FAM20B, FAM78A, FAM91A1, FAR2, FBLN2, FBXL14, FBXL3, FBXO11, FBXO30, FBXO34, FCER1A, FCHSD2, FES, FEZ1, FGD4, FHL2, FHL3, FILIP1L, FKBP5, FLI1, FNIP1, FNIP2, FOXK2, FOXN2, FOXO3, FOXRED1, FPR3, FREM1, FRMD3, FTL, FUBP1, FUT8, FXR1, FYB1, FYCO1, FYTTD1, FZD6, G3BP2, GABPA, GABPB1, GALK2, GALNT2, GALNT7, GART, GATAD2B, GBA1, GCLC, GCLM, GCSAML, GDF3, GDI2, GFI1B, GFOD1, GJA4, GJA5, GLB1, GLS, GMCL1, GMPR, GMPS, GNAI1, GNAI2, GNAI3, GNB1, GNB4, GNG5, GOLGA4, GOLGA8N, GOLIM4, GOLPH3, GORASP2, GP6, GP9, GPR65, GPX1, GPX7, GRAP2, GRB2, GRIK4, GRK2, GTF2F2, GULP1, GYPC, HADHB, HAT1, HAUS6, HBS1L, HCK, HCST, HDAC7, HDC, HDGF, HDGFL3, HDLBP, HEMGN, HHEX, HIF1A, HIPK2, HK1, HK2, HM13, HMBS, HMGN1, HMGN3, HNRNPA1, HNRNPA2B1, HNRNPA3, HNRNPC, HNRNPD, HNRNPF, HNRNPU, HOXB5, HP1BP3, HPCAL1, HPGD, HS2ST1, HSP90AB1, HSPA8, HSPD1, HSPG2, HTT, HYCC2, ICAM1, ICAM2, ICAM4, ICAM5, ID2, IDI1, IER2, IFNGR1, IFT25, IGF1R, IGF2BP1, IGF2BP2, IGF2BP3, IKZF1, IL1B, IL7, ILF3, IMMT, IMPDH2, INAFM2, INKA2, INO80C, INPP1, INPP5B, INPP5D, INTS13, INTS9, IP6K2, IPO7, IQCB1, IQSEC1, IRAK3, IRF2BP2, ITCH, ITGA2B, ITGA4, ITGA5, ITGAV, ITGB1, ITGB3, ITGB5, ITLN2, ITM2B, ITPR1, ITSN1, ITSN2, IVNS1ABP, IWS1, JAK1, JAK2, JARID2, JMJD1C, JTB, KALRN, KAZN, KBTBD2, KBTBD8, KCMF1, KCNE3, KCNK5, KCNK6, KCNQ5, KDM1A, KDM3B, KDM4C, KDM5B, KIF21B, KIF5B, KIFAP3, KLHL6, KPNA1, KRI1, KYAT3, L2HGDH, LAMTOR1, LAPTM4A, LATS1, LATS2, LCA5, LCP1, LCP2, LDHB, LEMD3, LEPR, LEPROT, LEPROTL1, LHFPL6, LIMS1, LIN28B, LNP1, LNPEP, LPAR5, LRCH1, LRRC41, LRRC7, LRRC8B, LRRC8D, LRRFIP1, LRRN2, LSM1, LSM3, LSM4, LSS, LTBP1, LTV1, LURAP1L, LUZP1, LYN, LYPLA1, LYSMD1, LYST, MACC1, MAN1A1, MAN2A1, MAN2A2, MANEA, MAP3K5, MAP4K3, MAP4K4, MAPK1, MAPK6, MAPKAPK2, MAPKAPK3, MAPKBP1, MAPRE1, MAPRE2, MAST4, MATR3, MAX, MBD6, MBOAT1, MBP, MCFD2, MCL1, MCTP2, MED12L, MED15, MEF2A, MEF2C, MEIS2, MEMO1, METTL5, MFSD6, MGA, MGST2, MIMS1, MINDY1, MINDY3, MIS18BP1, MITF, MIX23, MLLT10, MLLT11, MLLT3, MMP24, MMRN1, MOB1B, MOB3C, MOB4, MORC3, MORF4L1, MPC2, MPHOSPH9, MPL, MPZL2, MRPS15, MRPS28, MS4A2, MS4A3, MSANTD2, MSH6, MSL2, MTDH, MTFR1, MTMR12, MTMR2, MTREX, MTRF1L, MTURN, MYB, MYC, MYCBP2, MYH9, MYL4, MYLK4, MYO9B, MZF1, NAA15, NAA16, NAB1, NABP1, NACA, NAF1, NAP1L1, NASP, NBEAL2, NBPF1, NCK1, NCOA2, NCOA4, NCOA7, NCOR1, NDFIP1, NDUFAF3, NDUFAF6, NDUFB5, NDUFV2, NECTIN2, NEK7, NET1, NFATC3, NFE2L2, NFIB, NFKBIE, NFKBIZ, NFYC, NHERF1, NINJ2, NLK, NLRC5, NMD3, NOL4L, NOP10, NOP58, NOS1AP, NOSTRIN, NOTCH2, NPAT, NPM1, NPRL2, NR2F2, NRDC, NRIP1, NRROS, NSMAF, NSMCE2, NUCKS1, NUCLEOLIN, NUDCD1, NUDT19, NUDT3, NUP153, NUP210, NUP35, NUP43, NUP98, NUS1, OAF, OAZ2, OLA1, OPA1, ORC4, OSBPL9, OSGIN2, OTUD6B, OXR1, P2RY1, P4HA1, PA2G4, PABPC1, PAFAH1B1, PAG1, PAK2, PAPOLA, PAQR7, PBX1, PCBP1, PCM1, PCMT1, PCNP, PCNX4, PCYT1A, PDCD10, PDCD6IP, PDE3A, PDE4DIP, PDE7A, PDGFC, PDIA5, PDIK1L, PDK1, PDS5A, PDS5B, PDZD8, PDZK1IP1, PEAK1, PEAR1, PFKFB2, PFN1, PGBD2, PGLYRP4, PHACTR2, PHC2, PHF12, PHF20, PHF3, PHIP, PHLDB1, PIAS1, PICALM, PIEZO1, PIGP, PIGU, PIK3CA, PIK3CB, PIK3R4, PIKFYVE, PIM1, PIP4K2A, PIP4P2, PIP5K1A, PITHD1, PJA2, PKM, PKN2, PLAG1, PLAGL2, PLEC, PLEK, PLEKHA8, PLEKHF2, PLEKHG3, PLEKHO2, PLPP6, PLSCR1, PLXND1, PML, PNISR, PNKD, PNP, POFUT1, POGZ, POLR1D, PPHLN1, PPIE, PPIG, PPM1A, PPM1B, PPM1G, PPP1CC, PPP1R12A, PPP1R14B, PPP1R15A, PPP1R9A, PPP2CA, PPP2R2A, PPP2R5A, PPP4R2, PPP4R3B, PPP6R1, PPTC7, PRDM2, PRICKLE1, PRKACB, PRKCD, PRKCQ, PRKD3, PRMT2, PRMT2IP, PRP4K, PRPF40A, PRR11, PRR13, PRUNE1, PSIP1, PSMA7, PSMD14, PSME4, PSMG1, PSPC1, PSTPIP2, PTAFR, PTDSS1, PTGES3, PTK2, PTPN1, PTPN11, PTPN12, PTPN6, PTPN7, PTPRC, PTTG1IP, PUM3, PYCR2, R3HDM1, RAB11A, RAB13, RAB14, RAB1A, RAB27B, RAB2A, RAB30, RAB32, RAB37, RAB4A, RAB5A, RAB6A, RAB6B, RAB7A, RAB8B, RABGGTB, RACGAP1, RALB, RALY, RANBP6, RANBP9, RAP1A, RAP1B, RAPGEF2, RAPGEF6, RASA2, RASGRP3, RASSF3, RASSF5, RAVER2, RBBP4, RBM12, RBM20, RBM27, RBM39, RBMX, RBMXL1, RBPMS2, RCC1, RCL1, RCOR1, RELT, REPS1, RERE, REV3L, RFT1, RFX3, RFX7, RGS18, RHAG, RHCE, RHEBL1, RHOA, RHOG, RIPK2, RIPOR2, RIPOR3, RMND5A, RNASEH2B, RNF11, RNF13, RNF138, RNF144A, RNF145, RNF19A, RNF2, RNF24, RNF4, ROBO2, ROCK2, RPE, RPF1, RPL24, RPL4, RPL5, RPL6, RPN1, RPRD2, RPS6, RPS6KA1, RPS9, RRAGA, RREB1, RRP15, RRP1B, RSBN1L, RSF1, RSPH1, RSRC1, RSRC2, RSU1, RTN1, RTN4, RUNX1, RYK, S100A4, S100A5, S100B, S100PBP, SACM1L, SAE1, SAMSN1, SARNP, SART3, SATB2, SCAF11, SCAMP2, SCMH1, SCYL2, SDCBP, SDCCAG8, SEC62, SEC63, SELENOF, SELENON, SELENOT, SELP, SEMA4B, SENP6, SERBP1, SERP1, SESN1, SETD5, SF3B1, SFPQ, SGMS1, SH2B3, SH3BGRL2, SH3BGRL3, SH3BP2, SH3GL3, SH3GLB1, SH3RF1, SHOC2, SIAE, SIAH2, SIGLEC8, SIK3, SIN3A, SINHCAF, SLA2, SLAIN2, SLAMF9, SLC11A2, SLC16A1, SLC1A5, SLC20A1, SLC20A2, SLC24A3, SLC25A17, SLC25A32, SLC25A33, SLC25A37, SLC33A1, SLC37A1, SLC37A2, SLC37A4, SLC39A1, SLC39A8, SLC3A2, SLC40A1, SLC45A3, SLC6A9, SLC71A1, SLC7A1, SLC7A5, SLCO3A1, SLMAP, SLTM, SMAD2, SMAP2, SMARCA2, SMARCA4, SMARCAL1, SMC4, SMIM12, SMIM5, SNAP23, SNAPC3, SNRK, SNRPA1, SNX3, SNX5, SNX9, SOCS5, SOCS6, SOD2, SON, SOS1, SP100, SPART, SPATA6L, SPC25, SPCS2, SPEN, SPINT2, SPN, SPRED1, SPTBN1, SPTLC2, SQLE, SRSF1, SRSF2, SRSF3, SRSF4, SRSF8, SS18L1, SSX2IP, ST3GAL1, ST3GAL2, ST3GAL3, ST3GAL4, ST8SIA6, STAG1, STAM, STAR, STAT5B, STIM1, STK24, STK40, STMP1, STOM, STON2, STRN3, STT3A, STT3B, STXBP5, SUCNR1, SUCO, SUFU, SUMO1, SUMO3, SUSD1, SUV39H2, SYNCRIP, SYNJ2, TAB2, TACC1, TAF4B, TAGLN2, TAL1, TAOK3, TBC1D15, TBC1D23, TBC1D4, TBCEL, TBK1, TBPL1, TCEA1, TCF12, TEC, TECR, TET3, TEX10, TEX2, TFB2M, TGFBR1, TGFBR2, TGFBRAP1, TGIF2, TGM2, THAP12, THAP2, THRAP3, THUMPD2, TIA1, TIAM1, TIMP3, TIPARP, TKT, TLK1, TM7SF3, TM9SF2, TM9SF4, TMA16, TMBIM1, TMBIM4, TMCC2, TMED2, TMED3, TMED5, TMEM123, TMEM129, TMEM163, TMEM217, TMEM50B, TMEM69, TMPO, TNFAIP8, TNIK, TNK2, TNS1, TNS3, TOE1, TOMM20, TOP1, TOP2B, TP53BP2, TP53INP2, TPD52, TPM3, TPM4, TPP2, TPR, TPX2, TRA2B, TRAM1, TRAPPC3, TRAPPC4, TRERF1, TRIB1, TRIM24, TRIM8, TRIP12, TRMT1, TRMT10C, TSPAN14, TSPOAP1, TTC3, TTC39B, TTC7B, TTI1, TUBA4A, TUBGCP3, TUSC1, TUT4, TXLNA, TXNDC12, TXNIP, TXNL1, TXNRD1, TYROBP, TYRP1, U2AF2, U2SURP, UBASH3A, UBASH3B, UBE2D3, UBE2E1, UBE2E3, UBE2L3, UBE2N, UBE2O, UBE2Q2, UBL5, UBR2, UBR3, UBR5, UBXN10, UCHL5, UCK2, UCP2, UGP2, UHRF2, URI1, USP1, USP15, USP24, USP25, USP3, USP33, USP44, USP6NL, USP8, UVRAG, VAMP8, VANGL1, VAPA, VASP, VAV1, VAV3, VEGFB, VEZT, VGLL4, VIRMA, VPS13B, VPS37B, VSIG2, VWA5A, WASF1, WDFY2, WDR33, WDR4, WDR43, WDR7, WNK1, WRNIP1, WTAP, WWC2, XPO1, XPO4, XRCC5, XRN2, YBEY, YBX1, YEATS2, YES1, YIF1B, YME1L1, YOD1, YWHAE, YWHAG, YWHAQ, YWHAZ, ZBTB16, ZBTB2, ZBTB4, ZC3H12C, ZC3H15, ZDHHC20, ZDHHC21, ZEB2, ZFAND3, ZFAND6, ZFR, ZMIZ1, ZMYM2, ZMYM4, ZMYND10, ZMYND8, ZNF148, ZNF207, ZNF292, ZNF326, ZNF385A, ZNF562, ZNF592, ZNF710, ZNF804A, ZNFX1, ZNRF1, ZNRF2, ZSCAN31
Column: 41375_2025_2719_MOESM2_ESM.xlsx-Table_S4-Supplementary_Table_4

Genes (715): ABCA4, ABCC1, ABCC3, ABCC6, ABHD11, ABHD2, ABO, ABR, ABTB1, ACKR2, ACTL9, ACVR1, ADGRF4, ADGRG5, ADGRG7, ADORA1, ADORA2A, AFG2A, AGAP1, AIM2, AK8, AKR1A1, AKT2, ALAS1, ALDH4A1, ALX3, AMN1, AMZ2, ANGPT1, ANK2, ANKFY1, ANKRD26, ANKRD27, ANKRD55, AP4S1, APBA2, APPL2, ARAP1, ARAP2, ARCN1, ARHGAP1, ARHGAP24, ARHGEF12, ARHGEF18, ARHGEF2, ARHGEF3, ARL11, ARMC8, ASAP1, ASDURF, ASIC5, ASPH, ATG16L1, ATM, ATP13A2, ATP2A2, ATP2B4, ATP6V1H, ATP8A1, AURKC, AVEN, AZIN2, B3GNT3, BATF3, BCAN, BCAR1, BCL2L10, BCL2L14, BCL3, BCR, BIRC3, BMPER, BPI, BRSK1, BSG, BTBD19, BTRC, C10orf105, C20orf203, C21orf58, C5AR1, C9orf153, C9orf72, CA8, CAMK1, CAMK1D, CAMK2G, CAP1, CAPN3, CASP10, CASS4, CCDC57, CCDC7, CCND3, CCR3, CD14, CD180, CD1A, CD2, CD276, CD3E, CD47, CD72, CD82, CDC20, CDC23, CDC42BPA, CDC42EP3, CDCP1, CDH23, CDH6, CDK5RAP2, CDKN2AIP, CEACAM16, CEBPD, CEBPG, CELF2, CEMIP2, CFAP161, CFAP45, CHD5, CHKA, CHST12, CHSY1, CIAO2A, CIITA, CLCN3, CLEC4E, CLIP2, CLPB, CMIP, CNIH3, CNOT2, COX4I2, CPAMD8, CPQ, CR1, CRK, CS, CSF1, CSF2, CSF3R, CTDSP1, CTRC, CUBN, CWH43, CXCL2, CYP11A1, CYRIA, CYTH1, DAB2IP, DAG1, DAGLA, DARS1, DCAKD, DCDC1, DCUN1D1, DDIT4, DDO, DDX3Y, DDX43, DDX5, DEFB109B, DENND3, DHH, DIAPH1, DIPK2A, DMAC1, DMTN, DMWD, DNAAF10, DNAH1, DOLPP1, DPEP2, DPEP3, DRAP1, DRC10, DUS3L, DUSP1, DUSP10, DYNC2H1, ECE1, ECT2, EDDM13, EFCAB12, EFNB2, EGR3, EIF1, EIF4G3, ELF1, EMILIN3, ENOX1, ENTPD1, EPHA4, EPS15, EPS8L3, ERBIN, ERG, ERMP1, ESYT1, ETV6, EXOSC4, EXT1, EZH1, F2RL3, FAM117B, FAM171A1, FAM222A, FAXC, FBLN7, FBXO32, FCGBP, FCGR2B, FCHSD2, FEZ1, FLNB, FLT1, FMNL3, FNDC7, FOSL2, FOXB1, FOXD4L1, FOXS1, FPR3, FRA10AC1, FSCN1, FSD1L, FTH1, FURIN, FXN, FZD6, GAB2, GARRE1, GBA2, GCNT1, GCSAML, GDF15, GFI1, GGT1, GINS3, GJE1, GMDS, GMPR, GNA12, GOLGB1, GPAT3, GPR135, GPR68, GRIK4, GRTP1, GSE1, GSTP1, GYPB, GYS2, HACD1, HCK, HDAC6, HDC, HECW2, HELZ2, HEXIM2, HMGN3, HMGXB3, HPCAL1, HPS3, HS6ST1, HSH2D, HSPG2, ICAM1, ID3, IFNGR1, IFNL4, IGFBP7, IKZF3, IL17D, IL19, IL1A, IL1B, IL1R2, IL20RA, IL21R, INPP4B, INPP5F, INTS4, IQCK, IQSEC1, IRS2, ITGA2B, ITGA9, ITGB3, ITLN2, JADE1, JCAD, KAZALD1, KAZN, KCNU1, KCTD10, KCTD15, KCTD20, KCTD7, KIAA0825, KIAA1217, KLC1, KLC2, KSR1, LACTB, LAMTOR1, LAPTM4B, LAPTM5, LDHD, LDLRAD2, LDLRAD4, LDLRAP1, LGMN, LHFPL4, LHX2, LIMD1, LIPC, LIX1L, LMNA, LMO2, LMTK2, LMTK3, LRGUK, LRP2BP, LRRC32, LRRC43, LRRC9, LRTM2, LSM4, LTA, LTC4S, LY6E, LYRM1, MAD1L1, MAGI3, MAN2A1, MAP1LC3B2, MAP3K20, MAP3K6, MAP7D1, MAPKAPK2, MAPRE3, MARCHF1, MARCHF6, MARK3, MAST2, MATK, MAX, MBNL2, MBOAT1, MBP, MC4R, MCF2L2, MCTP2, MDGA1, ME1, MED12L, MED4, MEGF10, MEX3B, MFAP3L, MFN2, MICALL2, MINDY1, MISO1, MMP23B, MMP9, MOB3A, MORN3, MPG, MPZL3, MRC2, MRGPRE, MRM1, MRPS10, MRPS18A, MRPS25, MRPS28, MSI2, MST1, MTA3, MTMR12, MTMR9, MTURN, MVB12A, MXI1, MYEOV, MYH9, MYL12A, MYLIP, MYO7A, NAA16, NABP1, NACA, NAF1, NAGS, NBPF4, NBPF6, NCKAP1, NCOR2, NDST3, NDUFAF3, NDUFB9, NEB, NECTIN2, NEIL1, NEK6, NFATC3, NFE2, NFE2L2, NFIB, NINJ2, NMRAL1, NMUR1, NOS3, NPIPA1, NR2F2, NRP2, NT5DC4, NUP98, NUTM2A, NYNRIN, OAZ1, OAZ2, ODAD1, ODF4, OGG1, OPTN, OR4C46, OR4D1, OR4D9, OSBPL8, OTOL1, OXCT2, P2RY14, P3H2, PACC1, PADI1, PALLD, PBK, PCIF1, PDCD1LG2, PDGFC, PDLIM1, PDXK, PEBP4, PEX39, PGBD2, PHACTR1, PHAF1, PHLDA1, PI16, PICALM, PIGV, PIK3AP1, PIK3C2B, PIK3R5, PIM1, PIM2, PKM, PKP4, PLAAT2, PLB1, PLCL1, PLEC, PLEK, PLPP3, PLXNA1, PLXNA4, PMM1, PNPLA6, POMP, PPAN, PPARD, PPCDC, PPIF, PPP1R16B, PPP1R21, PPP6R3, PRDM13, PRKD2, PRMT2IP, PRNP, PROCR, PSD4, PSIP1, PTAFR, PTCHD4, PTK2, PTP4A2, PTPN6, PTTG1IP, PXN, RAB10, RAB27B, RAB37, RAB3C, RAB3GAP1, RAB7A, RAB8A, RALGPS1, RAMP1, RANBP3, RAPGEF1, RARS1, RASA1, RASA2, RASSF1, RCSD1, REN, RFC1, RFX1, RFX7, RGL4, RGS9, RHBDD1, RHOB, RHOU, RIPOR2, RIPOR3, RMDN3, RNF19B, RNPEPL1, RORC, RPL37A, RPN1, RPS4Y2, RPS6KA1, RPS9, RSAD2, RSPH1, RSU1, RTL5, RTTN, RUNX1, RYBP, S100A6, SAMD14, SAXO6, SCARA3, SCPEP1, SDC3, SEC22B, SELPLG, SESN3, SETD1B, SETX, SFXN2, SFXN3, SGCZ, SGSM1, SH2B3, SH2D4B, SH2D7, SH3BGRL3, SH3BP1, SH3GL2, SHISA7, SIGLEC12, SIGLEC15, SIGLEC9, SIK1, SIKE1, SIM1, SIPA1L3, SIRT5, SLA2, SLAMF6, SLC12A3, SLC13A2, SLC1A1, SLC22A12, SLC22A16, SLC2A1, SLC30A10, SLC35D3, SLC35E1, SLC35F6, SLC38A1, SLC38A12, SLC45A4, SLC4A8, SLC7A10, SMAD2, SMAD3, SMCO1, SMCO2, SMG6, SMIM12, SMYD3, SNAI1, SNTA1, SOAT2, SOX7, SPATA46, SPDYE3, SPHK1, SPMIP2, SPNS2, SPRY3, SPTAN1, SPTBN1, SSR3, ST3GAL2, ST3GAL4, STAB1, STARD9, STK10, STPG4, STYK1, SUB1, SUCLG2, SYNJ2, SYT2, TAB2, TAF1B, TAOK3, TARP, TAS2R40, TBC1D1, TBC1D14, TBC1D20, TBC1D31, TBL1X, TBR1, TCEA2, TCF7L2, TESC, TFCP2L1, TGFBR1, TGM2, THEMIS2, TIAM1, TIFAB, TIGAR, TIPARP, TIPE3, TK2, TM9SF3, TMCC3, TMED10, TMEM131, TMEM185B, TMEM237, TMEM243, TMEM38A, TMEM74, TNFAIP8L2-SCNM1, TNFRSF8, TNFSF10, TNFSF11, TNIP1, TNS4, TONSL, TOP1, TOP1MT, TOX2, TP53BP2, TPCN2, TRAF1, TRAF4, TRAK1, TRAP1, TREML2, TRERF1, TRIM8, TSN, TSPAN16, TSPAN32, TSPAN33, TSPAN9, TTC13, TTC39B, TTLL11, UBASH3B, UBE2E3, UBN2, UCP3, ULBP3, UMODL1, USP16, USP3, USP48, VASH1, VASP, VAV3, VRK3, WEE1, WNT11, WWTR1, YBEY, YPEL2, ZAR1L, ZBED5, ZCCHC14, ZCCHC2, ZDHHC19, ZFAT, ZFP36L1, ZGLP1, ZHX2, ZMIZ1, ZNF175, ZNF318, ZNF362, ZNF518B, ZNF595, ZNF623, ZNF678, ZNF683, ZNF77, ZNF773, ZNF852, ZNRF2
Column: 41375_2025_2719_MOESM2_ESM.xlsx-Table_S9-Unnamed_14

Genes (371): A4GALT, ABI1, ACTG1, ADAM17, ADAM8, ADGRE2, ADGRE5, AK2, AKNA, AKR1E2, AMER1, AMMECR1, ANKRD13D, ANTXR2, ARHGAP1, ARHGAP39, ARL14EPL, ARL8A, ASIP, ATP6V1E1, B2M, BAHCC1, BAIAP3, BBC3, BCL2L14, BNIP2, C12orf57, C1orf185, CALM1, CCDC196, CCL20, CCND2, CCND3, CCNT1, CCT8, CD164, CD55, CDC37L1, CDC42EP3, CDK11A, CDON, CEBPZ, CELA1, CENPK, CEP295NL, CFAP141, CFAP99, CFL1, CHD5, CHD7, CHSY1, CLCC1, CLCN3, CNOT10, CNTNAP4, COTL1, COX5B, CTTNBP2, DAP, DARS1, DDX5, DENND3, DENND5A, DHODH, DMAC1, DSE, DUSP1, DYNC1H1, EEF1B2, EEF2KMT, EFCAB10, EFNB1, EGR3, EIF1, EIF3A, EIF4A1, EIF5AL1, ELK4, ELOB, ENPP6, ENSA, ENTPD4, ERICH2, ERP27, ETS1, ETS2, F11R, FAM117A, FAM120AOS, FAM186B, FAM76B, FCGR1A, FLNA, FLT1, FMN1, FMNL1, FMO5, FOSB, FTH1, GAPDH, GAREM1, GBA3, GCAT, GDF9, GINS4, GJA10, GK, GLG1, GLUD2, GLUL, GMPS, GNA12, GNAQ, GNB4, GOLGA3, GOLGB1, GPX1, GRAMD2A, GSTO2, H2AC6, H2BC5, H3-3A, H3-3B, H3-5, H3C15, HBA1, HBA2, HBB, HBE1, HBG1, HHEX, HK1, HK3, HLA-E, HMGB1, HMGB2, HMGN1, HMGN2, HNRNPA1, HNRNPA2B1, HNRNPK, HNRNPU, HPD, HPF1, HSP90AA1, HSP90AB1, IARS1, IER2, IKZF1, IL1R2, IL21R, ING4, INPP5A, INTS4, IRF1, ISY1-RAB43, JARID2, JUNB, JUND, KCTD1, KCTD12, KHDC1, KLF2, KLF4, KRABD4, L3MBTL4, LCP1, LDHC, LGALS8, LIMS1, LMNA, LOX, LRRC25, LRRC74A, LTA4H, LY6E, MACF1, MAD1L1, MAGEE1, MAML1, MAP4K4, MAT2A, MATN2, MAZ, MDM4, ME1, MEPE, MICAL1, MICALL1, MOCS1, MORN3, MRPL24, MRPS18A, MRTFA, MSN, MSTN, MTA3, MTAP, MTURN, MXRA7, MYADM, MYOC, NANOGP8, NCF1, NEDD9, NEGR1, NFE2, NFX1, NOL7, NT5M, NUDCD3, NUP210L, OAS1, OAZ1, OPHN1, OR10K1, OR2S2, OXR1, P2RX4, PABPC1, PABPC3, PARP2, PCBP1, PCDH11X, PCNX1, PEAK3, PFN1, PI16, PIKFYVE, PKDCC, PLEC, PLEK, PLEKHJ1, PLXDC2, POLG2, POU5F2, PPARG, PPM1H, PPP2CA, PPTC7, PRDM1, PRDM14, PRKAG1, PROKR2, PRPF19, PRR14, PRRT2, PRSS1, PSMB7, PTAFR, PTMA, PTTG1IP, PUM3, PYGL, QSOX1, RAB1A, RAB31, RAB39A, RAB3D, RAB8A, RALGAPA2, RASA3, RAVER1, RBM47, RBMS1, RBP2, RBPMS, RFX1, RIC1, RLBP1, RNF112, RNF166, RPA2, RPL15, RPL21, RPL29, RPLP1, RPRD2, RPS3A, RPS6KA1, RPSA2, RUNX1, SCGB1A1, SENP7, SERBP1, SERF2, SET, SF3B5, SFPQ, SGK1, SH3BGRL3, SLC13A2, SLC1A5, SLC25A45, SLC25A6, SLC51A, SLC9A8, SMIM29, SNAPC5, SORL1, SPATA1, SPEN, SPG7, SPIDR, SPMIP3, SPNS3, SRSF2, ST6GAL1, STAB1, STAT5A, STEAP1B, SUGT1, SYNC, SYTL3, TAGLN2, TAOK3, TBCA, TCP1, TEX14, TFRC, TGFB1, THBS1, THSD4, TMBIM6, TMEM170B, TMEM200B, TMEM222, TMEM230, TMEM8B, TMX3, TOMM40, TPI1, TPM4, TRAFD1, TRAPPC8, TRIM33, TRMT6, TRPT1, TSPAN9, TUBA1A, TUBA1B, TUBA1C, TUBA4B, TUBB, TXNDC9, TXNRD1, TYROBP, UBC, UBE2D2, UBE2G2, UQCRFS1, UQCRHL, USPL1, VCAN, VPS37B, WASHC2C, WDTC1, YARS2, YBX1, YJU2, YWHAZ, ZAP70, ZFAND5, ZFP36L1, ZNF286A, ZNF292, ZNF486, ZNF608, ZNF664-RFLNA, ZNF684, ZUP1
Column: 41375_2025_2719_MOESM2_ESM.xlsx-Table_S10-Unnamed_14

Genes (212): ACTB, ACTG1, ACTR2, AHNAK, AMMECR1, ARL14, ARL14EPL, ASIP, ATP5F1B, B2M, BCL2L11, BDNF, C16orf96, C1orf185, CA1, CCDC196, CCND2, CCND3, CDCP1, CERS2, CFL1, CIROZ, CITED2, CLCC1, CNOT10, CNTNAP4, COMMD4, COTL1, COX7A1, CSF1R, CTSH, CYBRD1, CYTH1, DAPK3, DENND4C, DSE, DVL3, EIF4A1, EIF5AL1, ELF2, ENOPH1, EPHA5, EPM2A, ERP27, ETS2, EYA3, FAM174B, FDFT1, FER, FERMT1, FGD2, FLNA, FMO5, FMR1NB, FREM1, GAPDH, GAREM1, GATA2, GBA3, GLG1, GLUD2, GLUL, GMPS, GNB4, GNMT, GOLGA3, GPS2, GPX1, GRAMD2A, GSDMC, HAPSTR1, HBA1, HBA2, HBB, HBE1, HBG1, HBG2, HLA-C, HMGB1, HMGN1, HMGN2, HNRNPA2B1, HNRNPF, HSP90AB1, IL21R, KCTD12, KHDC1, KIZ, KLHL4, KRABD4, L3MBTL4, LDHC, LGALS8, LMNA, LRRC74A, MACROH2A1, MAD1L1, MAGEE1, MAML1, MAN2B1, MAP3K13, MATN2, MEPE, MOCS1, MRAS, MSN, MSTN, MTA3, MTAP, MYC, MYOC, NANOGP8, NFE2, NPY, NT5M, NUDCD3, NUP210L, OAZ1, OLFM3, OOEP, OR10K1, OR2S2, OXR1, P2RY6, PABPC1, PABPC3, PANK3, PANX1, PAX1, PCDH11X, PCNP, PCOLCE2, PDK3, PI16, PLEKHA7, PNP, POLB, POU5F2, PPM1H, PRDM14, PTBP2, PTGIS, PTPRG, QTRT1, RAB39A, RBPMS, RCC2, RETSAT, RGS17, RLBP1, RNF112, RNF169, RNF24, RPL15, RPL21, RPSA2, SAT1, SEC23B, SERBP1, SH3BGRL3, SLC13A2, SLC25A6, SLC66A1, SLC7A3, SMOC1, SMPDL3A, SNRPN, SPEN, SPTY2D1, SRPRA, SSR1, SSTR3, ST6GAL1, STEAP1B, SUGT1, SV2C, TAGLN2, TAOK3, TBCA, TET2, TEX14, TFRC, TGFB1, THBS1, THSD4, TLR4, TRAPPC8, TRPT1, TUBA1B, TUBA1C, TUBB, TUBB4B, TUT7, TXNRD1, UBB, UBC, UQCRHL, USP6NL, VAV1, YBX1, YWHAE, YWHAZ, ZC3H10, ZFAND5, ZFP36L1, ZNF207, ZNF354C, ZNF44, ZNF486, ZNF564, ZNF608, ZNF616
Column: 41375_2025_2719_MOESM2_ESM.xlsx-Table_S11-Unnamed_14

Paper: PMC12463660 (part 1 of 2)
